Source: Rummagene, which extracts columns of genes from supplementary tables. Genes are given as human symbols even where the study used another organism, and not in the table's order.

Genes (12): ABCB1, ATP6V0C, CTSB, CTSD, LAMP1, MCOLN1, MCOLN2, MCOLN3, NPC1, TFEB, TPCN1, TPCN2
Column: 41419_2022_Article_5105.nxml--Target; 41419_2022_5105_MOESM10_ESM.xlsx-Supplementary_Table_1-Unnamed_2
Caption: containing 40 µM DTT. The resulting mRNA yield was determined on a Nanodrop Spectrophotometer. **1**  Primers for qPCRABCB1ActinATP6V0CCTSBCTSDLAMP1NPC1TFEBTPC1TPC2TRPML1TRPML2TRPML3

Paper: PMC9343397
